Paper: PMC6565845
Gene lists read by software from the paper's tables and supplementary files (Rummagene). Names were converted to human gene symbols, whatever the organism studied; row order is not kept.

Column: main.nxml--Gene_name
Caption: highlighted. For ease of reference the enzymes discussed in this review are summarised in **Table 1**  Summary of enzymes involved in androgen biosynthesis and metabolism. Genes are named according to HUGO nomenclature (Povey et al., 2001, Shows et al., 1979) (http://www.genenames.org/). In the case of multi-functional enzymes only the major activity towards C19 steroids are listed. It should be noted that while hydroxysteroid dehydrogenase enzymes are, in principle, bi-directional enzymes, their directionality in vivo (reductive or oxidative) is regulated in part by cellular redox statusAKR1C1AKR1C2AKR1C3AKR1C4AKR1D1CYP11A1CYP11B1CYP17A1CYP19A1HSD3B1HSD3B2HSD11B1HSD11B2HSD17B3HSD17B6PAPSS2SRD5A1SRD5A2SRD5A3STSSULT2A1SULT2B1
Genes (22): CYP17A1, AKR1C3, STS, HSD3B1, PAPSS2, HSD3B2, HSD11B1, SULT2B1, SRD5A1, HSD17B6, AKR1C4, CYP19A1, CYP11A1, CYP11B1, HSD11B2, SRD5A3, AKR1D1, HSD17B3, AKR1C1, SRD5A2, SULT2A1, AKR1C2
